Paper: PMC11807308 (part 2 of 2)
Gene lists read by software from the paper's tables and supplementary files (Rummagene). Names were converted to human gene symbols, whatever the organism studied; row order is not kept.

Column: 40104_2025_1157_MOESM1_ESM.xlsx-S11-Unnamed_2
Genes (471): PCCA, KAT6B, NOVA1, KCNH5, UBE2K, CHD9, ADIPOQ, AUH, TECR, HACD2, ST3GAL3, ADGRL2, SIK2, ZMYM4, GOLGA4, ZCCHC2, REV3L, RPRD2, MYCBP2, RFC1, ZEB1, MLLT10, ACADL, AKAP13, DGAT2, NTN1, TNRC6A, EPC1, FMNL2, PLPP1, ZNF609, ACACB, BNC2, HNRNPL, ZNF385B, PRKG1, SLC24A3, DHRS3, DLG2, ELOVL6, FERMT2, CAV1, PRRC2C, KIF16B, TCF12, CDK13, ACO1, NSD1, TNS1, SKAP2, ADRA1A, HACL1, NSRP1, TBL1XR1, EPB41, LPIN1, KANK1, GRB10, SCP2, NR3C1, ANGPT1, LRP6, ZNF462, PFKFB3, BCAS3, NKTR, USP34, SYNPO2, MACF1, GBE1, AR, LPP, SLC20A2, PCDH7, ZNF608, PUM2, PIP4K2A, ALDOA, GSK3B, ACTN4, ZFC3H1, FASN, CCSER2, ARHGAP21, MSRB3, OGT, TMTC2, CD36, WDR33, PPP1R12A, ACACA, PCK1, LARGE1, KMT2C, VKORC1L1, CCDC88A, TTC3, RCSD1, HELZ, MKLN1, GCC2, TFDP2, USP25, ATRX, ARHGAP20, DECR1, TEAD1, FKBP5, GIGYF2, SPTBN1, HIF3A, RPTOR, PBX3, FTO, PDZD2, MT-ND2, ADIPOR2, PCOLCE, MMP16, SLC4A4, SGCD, ATL2, MGLL, ULK4, VEGFA, SETBP1, SFPQ, DOCK1, ZNF644, VTI1A, SORL1, GPATCH8, TLE4, ABCA10, TMEM131L, ACSS2, INSIG1, NDUFAF5, ZCCHC7, BCKDHB, PDK4, ACOX3, TRABD2B, CORO2B, ZSWIM6, RHOBTB3, EBF2, SON, SLC16A7, CPEB4, FNDC3B, DDX5, TET1, JMJD1C, PDE1A, SLC39A10, TNFAIP8, ANKRD17, KIF7, PAXBP1, LRRC69, PDLIM5, ISM1, CALCRL, C9orf72, ARID2, PNISR, AGAP1, KANSL1L, ACVR1C, NEDD4L, NRP1, ETV6, DPF3, SCPEP1, SPAG9, ANTXR2, ITPR2, PCDH9, ZFAND5, MAN1A2, GYS2, GLCCI1, MEF2A, SLC2A13, ATXN7L1, ALMS1, SBF2, AKAP9, RNF150, MITF, ACSL1, HNRNPU, RBMS1, MME, RERE, VWA8, ENOX1, HSD17B12, UBR5, RAB28, FAH, GPHN, ITFG1, CPEB2, DOCK11, ABCA1, UBE3A, RAPGEF2, DDX17, SLMAP, KIF1B, SEMA3C, ZC3H13, PRKAR2B, CRADD, FBXO11, FABP4, NIPBL, TMEM131, SAFB2, RBM26, DPYD, PPARG, MBNL2, PRKAG2, NFIB, AFG2A, ADK, ME1, CPED1, CUX1, PARD3, KLHL2, ROCK1, QTMAN, USP3, FAF1, EGFLAM, SOX6, FGF2, DENND1A, LUC7L3, ZNF407, DLC1, TBC1D5, ERC1, TCF7L2, PTPRM, TET2, CHCHD3, STAU2, GRIN3A, FNIP1, MRPS6, PDE8A, MT-ND4, SESN3, MAPK8, ARIH1, CDKAL1, HIPK3, PHF14, DNAJC1, COL4A1, ADAMTS16, CLK1, EGFR, CELF2, GLCE, NSMCE2, NAV3, SLTM, ABCA9, COL5A2, DCAF6, ARHGEF12, FNBP4, PRKN, JARID2, PEAK1, TTC28, ASPH, COL15A1, DIP2C, GPM6B, YWHAG, SSBP2, PPP2R1B, PNN, SLC44A5, PTGER3, EHBP1, RBM6, RBBP6, STARD13, COL4A2, SRPK2, ATF7IP, PCF11, RBFOX2, WNK1, BDP1, BAG3, DDHD1, ADAMTS9, ESR1, CNTLN, MARK3, ZFAND3, PPP3CA, KANSL1, ARGLU1, SF3B1, GOSR1, ACIN1, KLB, NTRK2, PITPNC1, TKT, UTRN, GLB1, FXR1, PDS5A, APC, ANKRD33B, ADAMTS17, FER, ACER3, PIK3R1, FAM120C, MPP1, THRAP3, VCL, VAV3, SLC1A3, FBXL17, EEPD1, ARB2A, PRP4K, CAT, CCDC91, RSF1, PFKFB1, MAPKAP1, SCD, BPTF, P4HA1, UBE2H, RBPMS, GHR, MPZL1, CTIF, PCSK5, KIF21A, GNG2, CPNE8, EPB41L2, MED13L, TRPS1, DLG1, HNRNPA2B1, AOPEP, TMEM132C, SIK3, ABCD2, TNFRSF21, VPS13D, CCDC80, SUCLG2, HERC4, SOX5, IGF1, CERS6, PLIN1, GPAM, ACLY, ADM, MEIS1, MARK1, MNAT1, MTMR3, HERC2, ACSM1, LPL, ABHD2, LAMC1, PTPRD, PPP2R3A, SRSF5, TUT4, NTNG1, PARVA, INSR, LEP, CEP112, NCOA2, ZNF423, PLEKHA5, PPP2R5A, CENPU, PSD3, HSPH1, CRPPA, LIMCH1, PDE3B, RNF130, MBNL1, LAMA4, PTPN4, DYRK1A, ZEB2, TRIO, APP, ADAMTS20, BCL2, LDLRAD3, BBX, PABPN1, NEK1, RESF1, ZBTB16, NADK, PSPC1, PNPLA2, ATAD2B, PPARGC1B, TDRD3, TTC17, ANKRD28, CACHD1, ZNF148, RBMS3, SRRM2, CDH7, QKI, BCL6, NFIA, GPAT3, KDM4C, ABHD5, ASH1L, ATOSA, ATXN2, SAT1, ELOVL5, HIPK2, HLCS, ARHGAP10, MED13, ATG7, SENP6, PICALM, PIK3CB, PLOD2, GKAP1, NEMF, ITSN1, NT5C2, SORBS1, RBM5, THRB, ATRN, FOXN3, FOXO1, ANO6, CACNA2D3, UCP1, TENM4, UVRAG, LIPE

Column: 40104_2025_1157_MOESM1_ESM.xlsx-S11-Unnamed_3
Genes (471): ADK, RHOBTB3, EPB41L2, COQ8A, TNS1, KIF13A, NBEAL1, MED13L, GAB1, ELMOD3, ETFA, FGF2, CFLAR, KMT2C, MT-ND4, VKORC1L1, ELL2, MAN1A1, TNRC6A, ACYP2, ASH1L, BCL6, GABRE, PHLPP1, MAGI2, NPAS3, CAST, STAG1, EXOC4, FABP4, UTRN, ESR1, CIDEA, TGFBR3, BRAF, CELF1, ANKRD12, RERE, SLC7A6, LHFPL6, NFIB, AGBL4, TTC17, RBM39, PDE8A, ARID5B, LIMA1, TTC28, EPB41, B2M, GAB2, UBE2H, RAP1B, MACF1, CABLES1, TBC1D5, BTBD9, CDC42BPA, LVRN, RBPMS, MBNL1, MAOA, KANSL1, PRKCH, ZNF280D, ANKRD17, TACC1, MT-ND1, UBE2E2, LIMCH1, GPAM, ACVR1C, MT-ND4L, PCM1, MON2, ADH1B, VPS13B, EFNA5, BIRC6, USP40, ZFAND3, LINGO1, EPB41L4B, ASPH, TXNIP, TEAD1, PPM1L, ITIH5, MKLN1, NAV2, ACACB, NRIP1, ZMYM2, MT-ND3, WNK1, PFKFB3, IRS2, AUTS2, LYPLAL1, KDM2A, MAML3, GTF2I, NAALADL2, DHRS3, ARHGAP10, EXT1, NCOA2, ZBTB20, SH3KBP1, PFKFB1, LPL, GOLGA4, DPYD, EPS8, AQP7, MEST, LNPEP, PTPRM, CBLB, HIBCH, CD36, PPP3CA, GPAT3, TMEM164, CACHD1, PLSCR4, QKI, BMPR2, MT-CO2, HELZ, GHR, JMJD1C, SLC1A3, CACNA2D1, CSAD, PBX1, ANO6, GYG2, FBN1, SETD2, ACER3, PRKN, PNPLA2, TPRG1, PHLDB2, OGA, SENP6, MACROD2, PRKAR2B, ARB2A, OGT, TMEM135, LEPR, USP34, SLC19A3, MT-CO1, MCCC1, LAMC1, ZEB2, ABHD5, CRIM1, PPP6R3, NIPBL, MT-ND5, GSN, TANK, CAMK2D, ZEB1, DENND5B, SBF2, TENT2, EGFR, ADAMTS12, CADM2, UBR5, MME, FOXO1, LGR4, SOS1, NSMCE2, SLIT3, CAT, MBD5, ATXN1, DECR1, SORBS1, NFAT5, PXDN, INSR, PRICKLE2, HERC4, ACSL1, FBXO11, PALMD, COX14, LPIN1, SUMF1, AGO3, RAB1A, ZBTB16, C2CD2, PNISR, RNF150, GREB1L, MLXIPL, ATOSA, ADIPOQ, APBB1IP, SSBP2, MAGI1, PARD3, FHIT, FBXL17, HIPK3, SLC16A7, MBNL2, REV3L, HECTD1, FBXL20, BCL2, SIK2, HYCC2, BNC2, TLN2, MNAT1, PDZD2, BCKDHB, EXOC6B, HMGB1, ZNF609, LRP1B, MAPK10, DLG1, NFIA, PCNX1, MGST1, ORC2, LIMS1, APPBP2, SOX6, HSDL2, MECOM, CIRBP, TSHZ2, ANTXR2, ARID1B, ZCCHC7, ME1, SPIDR, VWA8, TMCC1, SMYD3, CCDC91, OSBPL1A, PCCA, QTMAN, MAST4, COBLL1, CDK13, ATXN2, PLAAT3, ITSN1, LRBA, TDRD3, ELF2, CLMP, ACSS2, CPED1, NDC80, HERC1, TRHDE, LRIG1, N4BP2L2, SDK1, RBFOX2, RBMS1, ZNF638, GPHN, ITPR2, MAML2, DDX17, TNRC6B, AKAP9, FOXP2, RBMS3, HNRNPC, CRLS1, SDCCAG8, PLCB1, RBM25, SRPK2, FGF13, YAP1, SESTD1, SIK3, TFDP2, SOX5, RTN4, PCOLCE2, MEF2A, BAZ2B, MAP3K5, PDE3A, DOCK11, EHBP1, UVRAG, RAD51B, UBR3, PAN3, CPM, STK39, SPTBN1, FAM13A, PCSK5, MARK3, EIF4G3, NR3C1, GPD2, PDGFC, CDKAL1, LUC7L3, KDM4C, NRP1, ZFAND6, SNX9, PTPRS, SSH2, AIG1, INO80D, BCAS3, RBM26, PLXNA4, EMP1, PIK3R1, USP25, TCF7L2, SLC4A4, PPP1R12B, TMEM131L, CLSTN2, PBRM1, FOXP1, PRKAG2, GNAI1, PKN2, PTEN, SRSF11, PARD3B, PLCL1, MT-CO3, ROBO1, CHD9, CALCRL, WDPCP, IMMP2L, WWOX, FGD4, NCOR1, EBF1, MYCBP2, ABCA1, RBM6, EYA1, TBL1XR1, NHS, LMO3, PPARG, SEPTIN11, GPATCH8, LRMDA, APBB2, COL4A2, FNDC3B, RTN3, PDZRN3, ENOX1, NCOA1, LAMA4, LDLRAD3, COL4A1, TRPS1, PLIN5, PPP2R5A, DMD, PAFAH1B1, DIAPH2, PDE3B, GNAQ, ALPK3, FOXO3, ZFPM2, SH3D19, DIP2C, PCDH9, FRMD4A, CAMKMT, ADRA1A, SETD5, PCED1B, MDFIC, GBE1, CLASP1, STARD13, FERMT2, DLC1, TBC1D4, TMEM132C, PTGER3, SEMA3A, STK3, TNFAIP8, PECR, FIGN, ANK2, SLTM, UGP2, GSE1, ARIH1, PLIN1, MT-CYB, PHC3, RASGEF1B, MT-ND2, LPP, NR3C2, ST7, PICALM, TRIO, ABCA10, TENM4, MAP4K3, ACO1, NSD3, PDE4D, ECHDC2, AUH, ACSS3, PTPRG, THRB, ARHGAP24, ANGPT1, UTY, PDLIM5, SKAP2, SVIL, PUM1, COL5A2, FAF1, RORA, GLCCI1, GPC6, LENG8, PPP2R1B, AFF1, FOXN3, ANGPTL4, NAV3, CELF2, DLG2, SLC26A3, AKAP12, TCF12, DCAF6, TENM3, USP33, UBE2K, GRK3, MLLT10, ITGB1, SMARCA2, MT-ATP6

Column: 40104_2025_1157_MOESM1_ESM.xlsx-S11-Unnamed_5
Genes (58): FTO, CUX1, ZNF148, SRRM2, KIF1B, ELOVL6, NKTR, LARGE1, ACADL, KIF16B, NTRK2, NEDD4L, SPAG9, PPARGC1A, ADIPOR2, VPS13D, SGCD, FASN, TRPM7, LIPE, HIPK2, MGLL, KANK1, ACACA, KMT2E, ATXN7L1, ARHGAP5, ATAD2B, VTI1A, CHCHD3, ETV6, RIC8B, DGAT2, UCP1, ZNF407, HSD17B12, KANSL1L, DENND1A, HACD2, PRP4K, DPF3, SON, FNIP1, RAPGEF2, DDX5, SLC24A3, PITPNC1, ELOVL5, EBF2, STAU2, TKT, GSK3B, FXR1, SLMAP, NSD1, PPARGC1B, ARHGEF12, SFPQ

Column: 40104_2025_1157_MOESM1_ESM.xlsx-S11-Unnamed_6
Genes (85): TCF7L2, TMCC1, ATXN1, SETD5, EBF1, N4BP2L2, EFNA5, WWOX, SMYD3, USP33, TMEM135, NSD3, CAMK2D, DIAPH2, CBLB, FAM13A, LNPEP, GPD2, TTC28, ANK2, RTN3, HYCC2, PARD3B, ETFA, COQ8A, TNRC6B, LRMDA, MARK3, NRP1, CELF2, VPS13B, FHIT, FBXL20, IMMP2L, ARID1B, PDE4D, HECTD1, EXT1, RORA, SSH2, NAV2, BIRC6, NR3C2, TBC1D4, STAG1, ZFAND6, CIDEA, ARHGAP24, NCOA1, PAFAH1B1, PTPRG, LRBA, PPP1R12B, PALMD, ACYP2, PAN3, ZEB1, GRK3, SH3KBP1, NCOR1, MME, BTBD9, PLCB1, MLXIPL, GNAQ, MAP3K5, RBM25, CELF1, EXOC6B, BAZ2B, HERC1, ACSS3, MAST4, ZBTB20, PHLPP1, UTY, MBD5, RBM39, PUM1, UBE2E2, EXOC4, CABLES1, EPB41L2, KDM2A, TGFBR3

Column: 40104_2025_1157_MOESM1_ESM.xlsx-S11-Unnamed_7
Genes (85): ABCA10, TNFAIP8, PNPLA2, BNC2, UVRAG, ARHGAP10, EHBP1, ADIPOQ, SLC1A3, PFKFB1, EGFR, FNDC3B, CACHD1, PTPRS, MT-ND3, PCSK5, TFDP2, TMEM132C, CAT, NSMCE2, HERC4, ACO1, STARD13, ZNF609, FERMT2, MT-ND4, REV3L, DHRS3, ACER3, SSBP2, SENP6, COL5A2, AUH, LIMCH1, PTGER3, TRIO, ENOX1, DECR1, LUC7L3, USP25, SRPK2, LDLRAD3, DIP2C, RBMS3, TTC17, HIPK3, ITSN1, BCL2, OGT, PICALM, GPAT3, RHOBTB3, ABHD5, ZBTB16, ABCA1, COL4A1, QTMAN, MT-ND1, ANGPT1, MNAT1, SLC16A7, SRSF11, PDLIM5, PCDH9, NAV3, KDM4C, DOCK11, SKAP2, AKAP9, ANO6, LAMC1, SBF2, ANTXR2, FIGN, PPM1L, FGF2, ASPH, SLTM, MT-ND2, RBM26, TRPS1, COL4A2, CCDC91, GLCCI1, TDRD3

Column: 40104_2025_1157_MOESM1_ESM.xlsx-S11-Unnamed_8
Genes (111): ASH1L, BCAS3, FOXO1, QKI, PLIN1, NR3C1, NFIA, GOLGA4, GPATCH8, TEAD1, CPED1, RNF150, JMJD1C, MLLT10, SLC4A4, TNS1, ARB2A, ADRA1A, LPL, RERE, ATXN2, MYCBP2, UBE2H, SPTBN1, MBNL2, DPYD, EPB41, BCL6, SORBS1, ATOSA, WNK1, ARIH1, PTPRM, ITPR2, DCAF6, ZEB2, CHD9, PFKFB3, KANSL1, MED13L, DLC1, FOXN3, RBMS1, CDK13, UBR5, ACACB, PDE3B, TBC1D5, FBXL17, ADK, TACC1, FABP4, ACSS2, PARD3, UBE2K, THRB, DLG1, BCKDHB, TCF12, DDX17, FBXO11, CD36, FAF1, CDKAL1, USP34, NFIB, RBFOX2, MBNL1, TMEM131L, PDE8A, UTRN, ACSL1, PRKAG2, ZCCHC7, VWA8, ME1, LPP, TENM4, MACF1, INSR, PNISR, GPHN, PDZD2, PCCA, PRKAR2B, LAMA4, NCOA2, SIK3, LPIN1, ESR1, PRKN, PPP3CA, MEF2A, KMT2C, ZFAND3, PPARG, NIPBL, SIK2, MKLN1, ACVR1C, PPP2R5A, SOX6, SOX5, RBM6, RBPMS, GHR, GBE1, TNRC6A, ANKRD17, PIK3R1, GPAM

Column: 40104_2025_1157_MOESM1_ESM.xlsx-S11-Unnamed_10
Genes (68): PDK4, VPS13D, ACLY, DENND1A, ADIPOR2, KANK1, CUX1, DGAT2, AKAP13, NSD1, FASN, ACACA, HSD17B12, KANSL1L, FXR1, NKTR, PTPN4, SLC24A3, ETV6, ARHGEF12, PPARGC1B, VTI1A, GSK3B, VEGFA, ATAD2B, ZNF407, SGCD, LARGE1, STAU2, SRRM2, FNIP1, MGLL, PTPRD, ELOVL6, PITPNC1, ANKRD28, HIPK2, DDX5, NTRK2, KIF16B, SCD, PRP4K, SFPQ, ATXN7L1, RBM5, ZNF148, SORL1, SON, PEAK1, NEDD4L, RAPGEF2, YWHAG, JARID2, SPAG9, SETBP1, SLMAP, LIPE, PCK1, FTO, ELOVL5, CHCHD3, ACADL, DPF3, HACD2, EBF2, UCP1, TKT, KIF1B

Column: 40104_2025_1157_MOESM1_ESM.xlsx-S11-Unnamed_11
Genes (78): FBXL20, GRK3, MAST4, N4BP2L2, TBC1D4, SETD5, UBE2E2, PPP1R12B, SH3KBP1, MLXIPL, PUM1, BTBD9, DIAPH2, TACC1, STAG1, TMEM135, LRBA, PALMD, SSH2, HYCC2, NCOA1, TNRC6B, RBM39, LRMDA, NAV2, ZBTB20, RORA, CBLB, SMYD3, FAM13A, ARHGAP24, TGFBR3, GNAQ, ZFAND6, TMCC1, FHIT, WWOX, NR3C2, VPS13B, RTN3, PLCB1, EXOC4, PTPRG, RBM25, ATXN1, ACSS3, CIDEA, CAMK2D, ARID1B, ETFA, USP33, HERC1, PAFAH1B1, MAP3K5, PARD3B, EBF1, CELF1, GPD2, PAN3, BIRC6, LNPEP, HECTD1, ACYP2, MBD5, CABLES1, COQ8A, KDM2A, EXOC6B, PHLPP1, NCOR1, BAZ2B, IMMP2L, UTY, NSD3, PDE4D, ANK2, EFNA5, EXT1

Column: 40104_2025_1157_MOESM1_ESM.xlsx-S11-Unnamed_12
Genes (85): HERC4, CALCRL, RBMS3, RBM26, MNAT1, TTC17, LAMC1, SENP6, KDM4C, FGF2, SKAP2, MT-ND4, CAT, TRPS1, ABCA1, SLTM, AUH, ZNF609, ABHD5, SBF2, PFKFB1, DHRS3, LIMCH1, BNC2, LUC7L3, PNPLA2, SLC16A7, ASPH, TNFAIP8, PCSK5, TDRD3, ANO6, EHBP1, CACHD1, GLCCI1, COL4A2, UVRAG, PPP2R1B, TRIO, NSMCE2, MT-ND2, HELZ, DLG2, ACER3, DIP2C, ADIPOQ, BCL2, SLC1A3, TMEM132C, ENOX1, ANTXR2, ZBTB16, DOCK11, QTMAN, PDLIM5, USP25, ANGPT1, TFDP2, NAV3, ACO1, PTGER3, VKORC1L1, EGFR, ITSN1, CCDC91, DECR1, AKAP9, TBL1XR1, REV3L, LDLRAD3, COL4A1, ABCA10, SSBP2, FNDC3B, GPAT3, PCDH9, ARHGAP10, COL5A2, SRPK2, PICALM, STARD13, FERMT2, RHOBTB3, OGT, HIPK3

Column: 40104_2025_1157_MOESM1_ESM.xlsx-S11-Unnamed_13
Genes (118): ARIH1, PNISR, NFIB, ZCCHC7, TENM4, LPP, TNS1, FAF1, ZEB2, FOXO1, NIPBL, SPTBN1, SOX6, MME, DDX17, DLC1, MACF1, RERE, MLLT10, VWA8, MBNL1, RBM6, ATOSA, CDK13, PPARG, ACSS2, PDE8A, SLC4A4, PPP3CA, ANKRD17, PARD3, ACVR1C, ARB2A, MBNL2, CELF2, CPED1, LAMA4, RNF150, PRKN, GPATCH8, THRB, NR3C1, UBE2H, WNK1, UTRN, MYCBP2, RBPMS, MARK3, ASH1L, BCL6, UBE2K, ITPR2, UBR5, RBFOX2, KANSL1, MEF2A, SOX5, ADRA1A, DPYD, TMEM131L, NRP1, DCAF6, PTPRM, EPB41L2, BCAS3, CD36, CDKAL1, ZEB1, GPHN, KMT2C, ADK, CHD9, MKLN1, TNRC6A, TEAD1, TBC1D5, LPL, EPB41, SIK2, RBMS1, ZFAND3, PRKAG2, PLIN1, PPP2R5A, PDE3B, ESR1, NCOA2, FBXO11, DLG1, JMJD1C, GHR, ACSL1, PRKAR2B, SIK3, ACACB, TCF7L2, ATXN2, PFKFB3, FOXN3, TTC28, FABP4, PCCA, MED13L, GBE1, INSR, PDZD2, GOLGA4, TCF12, NFIA, QKI, GPAM, PIK3R1, SORBS1, ME1, USP34, FBXL17, LPIN1, BCKDHB

Column: 40104_2025_1157_MOESM1_ESM.xlsx-S14-Table_S14_The_results_of_overlapping_marker_genes_of_thermogenic_adipocytes_in_pAT_and_oAT
Genes (331): TMED8, SEC11A, PRMT2, WIPI1, ARMC12, MAST4, ADAM17, PPP2R2C, MRM1, EOGT, NR4A2, ZSCAN21, CPSF2, DEPDC7, HEMK2, CSNK1G2, ZPBP, SLC38A10, IDH3A, CTR9, TOM1, TPM3, UROS, MRPS5, NDUFAB1, MAPK8IP3, WDR53, GPATCH4, SPMIP6, PRCC, GPS2, DACH1, KAT8, RASA2, IGHMBP2, DEPP1, SUB1, KMT2D, PROS1, HERC5, PGS1, C3orf38, GAS6, TRMT10C, UGCG, SCAF1, WASHC5, RBM28, MST1R, MAST2, ZBTB40, MECR, FITM2, DNAI1, KLHL9, HINT2, PTPN13, CAPN5, SLCO3A1, CALU, THAP4, DUSP22, SAMD12, FAM162A, PUF60, RIPK2, USP19, PHF6, ABCB6, ZNF25, POLR3A, PARK7, NOD1, SNAPC4, DNAJC16, RETSAT, HSF1, GMEB2, OPA3, NDUFA13, UBB, SEMA4B, HDAC9, TOMM40, ENY2, SIAH2, MLF1, MET, HSF4, OXA1L, ATP10D, PSMD6, TMEM38B, NISCH, PPM1H, DHX37, AADACL3, HOXA6, ZBTB41, PM20D1, CTSB, TRAPPC12, BRPF1, USP42, MAP7D1, TAF4B, TEX264, COA5, CDH20, MRPS23, ALS2CL, SMU1, IFT172, ATG16L1, ZNF274, CEP250, ABCC1, SDAD1, KLHL29, GOT1, CROCC, SPON1, CILK1, TAF1C, URB1, HGH1, GTF2IRD1, RAP1A, DNTTIP1, RNF168, TSLIG1, COX15, POLR2D, SMARCC2, PSMD2, GSS, MRPS25, MZF1, BRMS1L, LSG1, MIDN, FAM20C, STK38L, WRNIP1, SLC17A5, SLC7A10, SRP68, HAX1, NCSTN, ZNF76, CPD, SNTA1, EHD4, PSMA4, FILIP1L, STARD3, TTC9B, AHI1, TMEM168, IFT140, ZNF653, PMPCB, PCNX3, NFRKB, MAP3K9, CKB, SNRPN, ARHGEF28, PTGR3, ABCA7, SLC27A1, FGF12, ARHGEF40, PEX1, RINT1, PLCG2, KLHL15, COMMD3, VDAC2, ZNF335, LRP3, SMARCD1, DISC1, IFT57, NDUFB7, ZNF830, GNPTAB, ASPN, APBA1, EPHA7, EDC3, TTC4, FASTKD4, KIAA0513, IFT122, TEC, ZHX1, INTS1, ZNF276, HOXA5, RNF44, TMX3, TRMU, SERHL2, NIPSNAP3A, DUSP16, SYNM, XRCC1, DZANK1, PNPLA7, DPP7, ADIRF, TNFAIP6, LRP5, DELE1, STARD3NL, GNL3, ATP8B4, NDUFV1, NFKB2, ADAMTS6, RHOF, CEP135, SEPTIN9, NFKBIZ, DDX11, RBM3, CMPK1, ELP1, TERF1, FAM50A, KCNK12, OTULIN, MED1, KMT2B, AP1M1, UBLCP1, QARS1, NOLC1, MTPAP, SSC4D, KRAS, CTSS, SPP1, DDRGK1, PITPNA, UBE2J1, ODF2, CHCHD5, NBEA, MYLK3, NFE2L3, RMDN1, SUPT16H, LMCD1, NUDT12, G2E3, PHF1, ARL14EP, TBC1D9, MYL6B, BRIX1, MRPS22, PPARD, PMM2, SEH1L, APEH, MIMS1, PXDC1, MIPOL1, PGM1, AP1B1, APRT, TBK1, IMPDH2, ZW10, RPS6KB2, NRBP1, GMPPA, TRAK2, CILP2, BBS7, BCAP29, TFRC, ISOC1, SYNJ2, PCED1A, ANTKMT, PRPF40B, PDXK, CFAP251, CTNNB1, USP1, PPP1R21, RALBP1, RNF215, SAMD8, PRELID2, EIF3K, SLC45A3, KCNK3, GLO1, VSIR, PDE6A, PAPSS2, CYLC1, PLCG1, EAPP, FHIP1B, PPM1G, AP5M1, MGST3, SCAP, ZSWIM8, SDC4, CAPRIN2, NHSL1, PLAGL1, ANKRD9, NDOR1, TMEM9B, CYP46A1, MFN2, HPCAL1, NSMCE1, GREB1L, ARL4A, CA9, PHTF1, SDCBP, CCT7

Column: 40104_2025_1157_MOESM1_ESM.xlsx-S14-Unnamed_1
Genes (187): KLF6, MAP2K7, BCO2, ITIH5, RUNX1T1, PTPN6, RIMKLB, AMACR, KIAA0408, DCN, C3, ZNF624, BAIAP2, ZKSCAN8, RLIM, PLA2G4A, CHL1, SIAE, PKNOX1, AKAP7, ZNF383, RSRP1, ANK2, PALB2, SDK1, ALDH1L2, EMP1, ALG14, SYBU, STRADB, PTPRT, USF2, HAPLN3, PDE4D, GYG2, SYN2, DERL1, PTCH1, ZFPM2, ADAMTS5, CDC7, CDKN1A, TTC39C, SRP72, METTL8, RFTN2, ABR, CLEC3B, ASTN2, SLC46A3, LONRF1, DDR1, MDFI, KATNAL1, ACSM3, DYNC1LI2, EHD2, FEZ2, ATL3, PCOLCE2, SDK2, IGF2BP2, SEPHS1, KIRREL1, HSPA5, TLE1, FBXL6, CAMK4, RPA1, CETN3, KDM1B, WTIP, ZNF470, ZFYVE21, PDCD4, GPR156, CST3, ZBTB10, CDC14A, GALNT7, MYC, ABCC9, MPC1, ZC4H2, ABCA6, BMP1, EPS8, DNAJC12, APCDD1, STX12, PGGT1B, ACMSD, TENT5A, ARID3A, TXNL4B, FILIP1, PKNOX2, COL1A1, TIAM1, ZNF596, NR1H2, GLI3, VPS4B, BIN1, PNPLA4, ZNF605, SP1, SYDE2, CNNM3, GDAP2, EML1, RAB8B, CECR2, COL1A2, DNAI7, SNX1, PGM5, SMC4, NOAZFP, SLC16A2, HCLS1, CTTNBP2, TBC1D2B, FAM117B, MAP1B, ANXA1, EXD1, PCBD2, ITGA6, GOLGA7, IMPDH1, TTC33, GASK1A, PRR5L, PID1, MFGE8, SRSF10, GIN1, FERRY3, MMD, ORC3, SENP1, KCNQ4, LIMA1, VLDLR, MAL2, SIPA1L2, KIAA1549L, CSGALNACT1, UCK2, C7, EPB41L4B, ADAMTS15, VNN1, LIN9, LRRK1, ZBED5, TRAF6, POLG2, EXOC7, NMRK1, CCBE1, DPY19L3, ANXA5, BTG1, TSPAN9, ABHD1, HDAC5, RUFY3, PTPRZ1, SUFU, C5orf22, SATB1, SFMBT2, SMARCA1, GASK1B, KCNMB3, PTK2B, NFATC2IP, EPB41L1, TMED4, GABPA, KLF3, ACTG1, ELF1, MB21D2, GARIN1A
